Paper: PMC9706707 (part 8 of 20)
Source: Rummagene, which extracts columns of genes from supplementary tables. Genes are given as human symbols even where the study used another organism, and not in the table's order.

Column: mmc8.xlsx-Cattle-Unnamed_8
Genes (997): SLC44A3 TENT5D MSTO1 SERPINB5 NR4A3 ETV4 EGR1 OAZ2 DLK2 SLC17A9 TMOD3 ISL1 CD34 KCNH6 FNTA HAUS1 CP GFM2 SETD3 TLE4 CCDC60 LRIG1 ILRUN RGS5 TRPC6 MALT1 YLPM1 CRYBB3 SACK1B ANKRD17 ACBD7 MRPS11 NHSL1 ADGRG6 RNF111 ZMYND12 EYA1 CIMIP1 HEATR3 GSC ATG10 KMT2E NEDD4 SORCS2 GOLGA5 SRPRA RIBC2 ADNP PPFIBP2 PRLH EPS15 GNAT3 KLHL1 EBF2 SMARCB1 RTBDN PHC1 GYG1 LYAR TFCP2 DPH2 BEND6 GPR158 LRRC52 FOXJ2 RXYLT1 FTMT RIMBP2 IL16 DOCK2 LMF2 NRG4 AHCYL1 ASAP3 CORO2B PKNOX1 ADRA1A TLX3 PEX6 GIT2 AGMAT AASDH DGKI ZBTB38 PIP4K2A TSHB DAGLA PPP2R5C NKX2-3 RAB37 YARS1 SLC12A5 SDSL FOXM1 TAGLN3 LBX2 DSEL ZBTB20 PRKAG1 DRAP1 SPIRE1 BARHL2 GRXCR1 NOC4L POLQ SLC22A3 NDUFB5 HEY2 CDK5RAP3 FEV NISCH GGA3 ADCK1 NIM1K TEKT3 PCGF6 BMPER MRPL44 FIRRM MYL4 SOX8 ARCN1 BLTP3A GREB1 DNAH10 TMC6 NFYC SNX17 TBC1D23 CLASP2 FOSB MRPL37 SAMD14 DNM2 TMPRSS2 DNTT GPR162 ARAP3 SPATA2 BMP15 CDK2 HTR2C ASCC1 FAM184A KCNJ13 SH3PXD2B CRADD TMEM117 ATP1B1 CDC6 LRR1 SLC6A7 CEP19 HOXB7 SEC14L5 GAN BMS1 MMP16 WDR70 BRD7 NFKBIZ CACNG3 RBM48 RINT1 DUSP1 PPME1 NR1D1 CLTC IFNK GPR19 SLITRK3 UBE4B BDNF EMX2 GNAL SCGN GOLIM4 HOXA3 RADX SLC34A1 HOXB6 PID1 KDM5A ILDR1 CNOT6L SMIM5 PLCZ1 SEC16B TCP1 DOK5 ESYT3 LHX8 ASB18 SIX2 YIPF6 SKAP2 TDRD9 HDAC2 GATA3 KCNJ8 SCEL TATDN3 TBCCD1 SLC8A3 BTG1 GPLD1 SLC5A11 INPP5D WRAP73 OPRL1 EIF3D NRP1 TFB1M FGFR4 LZTS2 ITGB8 TMEM150C SEMA4C BOC CCL5 LCAT TMEM53 NGEF GTF2A1 CLPX FAM185A NR3C1 EXD1 SLC35D3 STIL G3BP2 CHAC1 BCKDHB IGF2R SHF SYNC APLN TRPC4 CNGB3 EME2 HTR1B LRRC3B GRHL1 RAD51C ZDHHC5 TRAPPC12 BCAR1 EXOSC2 GSE1 CDH20 FEZF1 FAM167A GRB2 INA SOCS7 XPNPEP3 SMPD1 CTSC FNBP1L USP10 PANK2 SIRT6 MOB3A TUBD1 COMP TMEM50B YEATS2 MAP3K12 PYROXD1 THOC1 PNMT ARL14 HAPLN2 WDR44 EXOC1L EIF2B3 WDSUB1 GINM1 SPRY2 METTL21C NPSR1 ASIC5 USH1G KDM4B PUS10 BLK FAM162A KLHL25 IFNAR1 MAD2L1BP KCNV1 ATP6V1G3 MCRIP2 MFSD12 ARHGAP35 CANX ITM2B CSE1L RECK SAXO1 MTRFR RGR FOXRED1 CYFIP2 HOXC10 CORO6 RAE1 NBR1 CGRRF1 TM4SF4 TMEM220 SLF1 TASP1 TADA2A WDR59 DENND2B DNAJC5 LRFN1 SIM2 RDH10 STAMBP SNTN FREM2 SERPINE2 GPR39 SHC3 TRIM63 THEMIS RCAN1 SYF2 TEX9 SEMA4D NCAPG2 FKBP6 POP4 PAX3 RGS4 FOXN1 COPB1 PPIP5K1 GCG PAF1 KPNB1 HNRNPH3 IK GRK2 MCMBP RP2 SALL1 DPP10 GSPT1 SYTL4 EPHB3 MLX MAD2L1 TMEM184B PARPBP ZFHX3 DDB1 TMEM72 RAG2 MYO3B MTMR4 KMT2C LACTBL1 DENND5A FGF6 FOXI1 RCHY1 LAMA3 GLB1L FGF8 PAPPA SLC25A21 PAX1 SIX6 CPA6 LIN52 ADAMTS1 PPP2R5A CDX4 HDAC7 DPYSL2 ZDHHC8 SIK2 GMPS ZBTB2 MT-CO2 TNRC6A ATAD2B LGR5 DEF6 TMEM240 PLAGL1 GPR139 TPPP2 E2F7 ASPA TMEM231 MANEAL TRAPPC8 ABCG4 DPEP1 IQGAP3 ETFDH CHDH LBR LRIT1 HCN1 PLA2G12B KRT80 ATOH7 MOGS SWAP70 PMEL RHOT1 CYB5D2 TMEFF2 COPS7A WAPL ISOC1 ADRA2A GBX1 GLCE RLBP1 SLC7A14 HDAC4 HTR2B FOXA2 AFG2A GTF2IRD1 PPRC1 POLDIP2 FLOT2 ACKR4 F13B CLRN3 TNRC6B SPINK6 HOXB9 EPCAM RANBP3L TLE5 TMC2 DHX58 TRAF3IP3 IL33R SLC1A3 RAB20 HECTD2 TSLIG3A ACSS2 TMEM135 TPPP3 AHI1 HPS1 TSSK3 UNK CYP26A1 LRRN3 B9D1 CFAP144 ITGBL1 CABP7 OSBPL8 PDCL2 RAB34 PDK2 ERLEC1 TARBP1 KLHL32 RBM18 EIF3A MCU EGR3 SEC62 ANGPTL3 PRDM13 C3orf70 GGA1 ZDHHC13 TMC5 TMEM259 HPGDS TMEM52B ANKRD22 HESX1 SLC35H1 PAFAH2 MYOD1 NUDCD1 KPNA7 AIRIM DPM2 OSBPL2 NOL7 HCFC2 KMT5C TLN2 KBTBD13 RASGEF1C WDR75 WNT8A CLDND1 HAX1 CRYZL1 RPGRIP1L MIEF2 TTK MAEL HOXB2 GFRAL STAP1 CDKL2 GNAO1 FGR CAPN13 GPR82 LRRC45 GDE1 PI4K2B ZC2HC1C COL1A1 CLUH MRPL43 CCDC90B GPR119 R3HDML SEC11A PRXL2C OTUD6B CEP131 MICAL3 CPD POU2F3 AIDA CEP83 USB1 FAM161A SEMA3E NOS1 IQGAP1 TGM6 NUP85 HBEGF SFPQ ZPLD1 BMP10 HOXB4 RPRD1B SLCO1C1 AP1B1 TMPRSS7 SLC35C1 ZIC1 GPR37 TMEM207 GATA4 PPP1R16B REXO2 KLHL15 FBXL2 CERCAM SNX22 POU3F4 SYT12 LHX9 PPM1G FOXP1 TSHZ1 UPF1 RB1CC1 DPF1 POLR1B MTNR1A LIX1 STX12 CD40 EML3 WWC1 COQ10B CSNK1D NYAP2 NAB1 FLNA PTPN3 RAB33A LIMK1 GZMA ZBTB35 CALHM3 CALHM1 GPC5 RASGRP3 TEPSIN EPYC PRELP RIPK4 ARHGAP1 KCNN2 MYOG GRAMD1B CTLA4 VBP1 INTS13 WT1 LVRN NRBP2 RRAD CCR4 INTS12 CCDC172 TFRC HELQ IHH TBX3 PRKG2 FMO3 JCAD BMPR1A STK10 ETNPPL NSG1 ATG4C SLC7A11 SLC25A38 MPV17 ST6GAL2 FAM20C DOCK5 DEGS2 ACHE MPZL3 TAAR2 LRCH1 RFTN2 MAP2K4 CREB3L3 PPFIA2 NECAP1 DLX6 TBX22 ANO10 MLST8 NFE2L2 GJC2 RTTN FOS NAPB TKFC DHDDS KIAA1217 ZFYVE26 EVX2 TOR2A DBX1 ASB6 VEZF1 E4F1 UBOX5 COL1A2 CDH22 SLC20A1 LARP1 HEPHL1 PIGS FLT3 IL13RA1 SEPTIN11 PRDX3 ARL1 TCEANC2 SYT17 ELMOD1 BICD2 EMX1 FAM13B IGFBP1 AKTIP PGM2L1 TSGA10 TFAP2D CNOT1 DNAJC27 TFF2 NFXL1 DNAJC3 MT4 GDNF SEL1L HORMAD2 SLC4A4 RWDD3 HTR7 FZD2 IL9 KLHL35 CCNJL DUSP6 PNPO DUSP23 ENPP2 BHLHE40 EXT2 PARP16 PPIG SPHKAP TMTC2 PAK5 CFTR PTK2 SP5 STK25 APOBEC2 S100A10 SCRT1 OPN4 POLR2B SLC35E3 HAO1 MAFG GALNT11 BAIAP2L1 DAG1 ERI3 ALX1 PHF21B ZNF335 GPR149 BNC1 ASB14 SLC18A1 MMS19 MTMR6 YY1 ARHGAP26 LPAR4 PMM1 COL2A1 PDZRN4 TMEM61 SLC4A9 GIGYF2 NAP1L4 TTC29 CCDC85A PHB2 IGFBP7 REEP4 LYPLAL1 GEM SMTNL2 VPS37A SFXN2 PLEKHM2 TYR NIT2 NOG HOXD13 BAG4 THOC7 GAS2 EFEMP1 BMP6 IRX5 TMEM248 PEF1 NRGN LRRC18 KRR1 NDUFS1 ERRFI1 PDC ITFG2 LUC7L GARS1 SLC2A2 AIG1 TPD52L2 CMTR1 SPO11 SRFBP1 HOXD12 TFEB SLC17A6 ANKRD40 ARMC9 ARID4B FBXO11 PRSS35 GRIK2 NLRC3 SNRNP48 SEC14L1 UPP2 NGB FEM1C ELMOD2 FNBP1 DRP2 TTC28 SACK1F NUP88 CLK4 ELAVL2 TPPP SLC4A1 TET2 TAL1 MT-ND1 TMEM79 PLPP5 CFAP418 AKR1A1 MAPK8 TMEM35A NPS SPAG6 PRDM10 RSPRY1 UBE2O DNASE1L3 NPVF PRPF8 ATP2C1 CIPC GRK3 MC2R NPTX1 ZNF654 ADCY6 HOXD10 SIX3 GEMIN6 KBTBD3 DDX46 FAM131A SACK1G SLC30A2 CEP120 TMEM168 TGFBRAP1 PLSCR5 RTN4 CLDN2 SMOX ETV1 SOSTDC1 SLC25A25 GBE1 TOM1L1 ATG13 CNTN2 ADGRA1 NCKAP1L IVD GUK1 PNPLA6 PSD2 NTMT1 PCDH1 PRMT8 CDC73 WNT3A RIC8B VAX1 AQP8 C1orf210 TRMT6 ASF1A ASB16 UTP18 SSTR5 PPM1F OTUD3 TRAF4 TRAIP CLEC3A CFAP65 EIF2A MACF1 OSCP1 DLK1 LGI3 SLC38A12 MAN1C1 ORC5 RARS1 PRPF39 AARS2 RBP2 SYT14 TRA2B FERD3L PRKAR1B SPINK4 DYRK3 NRSN1 BEST3 RBM5 TAF3 RHAG NOX4 TGDS MIF4GD SAP30BP DEPDC1B BARHL1 MAP3K1 FUT9 CRYBA2 GBA2 PLXNA2 RTF1 CLN6 USP5 ABRACL RBM39 EGFL7 RMI1 ARHGAP45 DPH7 ANKRD1 TPH2 BBOX1 GBF1 PXK LNPK SOX14 EVX1 ZFAND4 WDR77 THRA SPARC CALCR MCOLN1 ALDH1A3 MRPL10 FOXG1 ACTN4 EXOC8 CRH DUSP10 PTPRM ATG16L1 ECT2 MIGA2 MAPKAPK2 LOXL4 GNB4 THBS2 A4GALT MTRES1 SPRED1 EPHA5 ESCO1 CDCA7L ERGIC2 KCNK15 EZH1 GRIA2 IL36R ZFYVE9 RABL3 ATF3 PDHX BTBD6 THYN1 ST3GAL5 MID2 IGDCC4 ZCCHC8 ASH1L SMPDL3B GNL2 TECPR1 JAM3 HPS3 MPP3 CAB39 DBX2 PRKAB1 PRPF19 LETM1 MAEA COLGALT1 FANCI FASTKD4 DIP2B TRPC7 EXOC1 SIGMAR1 EIF4G1 ATXN2 NSMCE2 SUPT6H LRBA

Column: mmc8.xlsx-Cattle-Unnamed_9
Genes (997): TUBGCP6 ENDOU UAP1 PLEKHM3 CAMK1 TFDP2 FBXO40 COQ2 SMOC2 FKBP9 USP46 TSPAN9 SEC13 NCF1 SOBP AKAP10 VWC2L TMEM252 LRRTM4 SDSL DOK2 RFC3 TKT GABARAPL1 SRRD RAB39B MAMDC2 SLC25A28 STK26 APOA1 RUNDC1 APH1A PDGFRB SKAP1 FAM114A2 MAK16 PLCD3 NSDHL SPRYD7 ENGASE TNFRSF1A FGD3 PGM3 CLEC16A PACSIN1 WDR12 AP5S1 SCGN KDELR3 LRRC71 HSPB1 SHLD1 CTSS ATG13 UBAP2L NOX4 ERCC3 ANKRA2 FAM149B1 POC1B SLC45A3 MYD88 DYNC1I2 TMEM161A IKBKB FLI1 THUMPD3 CAVIN4 CSTF3 PTGS2 LIMA1 SIVA1 IARS1 ITGA9 CNIH4 PNPLA8 APOBEC4 IFNE ACSF2 ALG14 CREM AGO1 C1QA CCND3 GRXCR2 ECEL1 ERGIC2 PNPLA6 USP21 SYNDIG1L OBSL1 MELTF RFX3 DEPDC1B POLH VRK1 PIAS1 GRB2 GMEB2 WDR13 DAP3 DIAPH3 ENTPD7 RNF216 MOCS3 CLIC5 DTX2 ABRAXAS1 CEP55 AAAS CORIN DHX36 SDR42E1 MTFR2 NHEJ1 JAK1 TEX12 ZNF423 CHRNA5 BTBD6 STAP1 MEIS1 UBE2Z NRP1 TMPRSS9 SYDE1 SLC22A16 ESS2 SIX6 NDEL1 KGD4 EIF2AK4 ATAD1 RAPGEF3 JHY SAMD14 NBAS RFWD3 NAB2 RINT1 HERPUD2 TTC8 ATG2B ESYT2 ACTR3 TCP1 CMIP SOCS4 POLR1E YWHAH CRBN ARGLU1 NCOA5 MFN1 NSD3 WDR72 CCDC88C SGK1 STX2 ARHGAP39 SIN3B METTL21C NDUFS5 NUS1 LYAR NDE1 SYAP1 MLLT10 NEUROD6 CKAP5 STAT2 LARP1B ATG4B SLC13A2 DDB2 LMO2 DCAF5 ZC3H7B USP30 TADA2A STK39 GAS2 PTRH2 SFSWAP KDM1A SESN2 LRIG3 IFI35 ASXL2 CAPN6 VEGFA EIF4E1B TSLIG2 ZC3H12A CCR2 CDK2AP2 COXFA4L3 UTP20 THYN1 MYO1F RGS8 PLK4 EVC2 TBX4 LGALS8 RXRG YPEL2 ALDH6A1 GGNBP2 KREMEN1 YEATS2 PLCZ1 SEMA6C PCP4L1 IVD NPSR1 ZNF326 SLC4A3 THRA RPRD2 BLTP3B PLXDC1 STIL UNC50 MAEL GPR149 ATG101 IGFBP2 TTBK2 CXCL12 ADAMTS12 MCMBP SMPD3 TEX9 KCNC3 MRPL22 MSGN1 DUS1L SMYD5 NMT2 KLHDC10 LANCL1 APBB3 RNF38 IGFBP1 VLDLR CEP170 CENPW DR1 TRIP12 THY1 SMC1B TBX21 RXFP1 FIS1 DUSP1 NAA40 GPR158 RAB3GAP1 TMEM204 DNAJC3 NCOR2 GBE1 PROS1 DYRK2 CTDSPL GGPS1 GEMIN2 PLEKHF2 RFC4 SLC17A6 DSP CDKL2 PPP1R8 NAA60 MYT1 JCHAIN SIRT7 RHAG ATP6V1B2 AHI1 GAS6 ELFN2 EDC3 SRGAP3 ARL14 NPEPPS HAX1 IGSF21 TRIP4 KCNG3 NR1H3 HSPA9 KIT AGTR2 NUP153 SLC16A5 NSFL1C GLT8D1 ZMYND11 ZNF395 FBXO8 ORC4 MATN2 TOMM70 ZFAND3 SLC61A1 RANBP10 NOLC1 CBX4 SPX RAD51 ZNF367 TLCD1 TDO2 LHX6 KCNH2 KIFBP VPS13D SLC19A1 MARVELD2 PPWD1 CYFIP2 NFE2L1 HTR7 SBF2 C1QL4 EGR3 RASL12 ANKH SH3RF2 ARHGEF11 ADCYAP1R1 FRMD7 HDHD5 MGST1 ADARB2 NUP107 OGDH ST7L NCBP1 PDGFRL MATCAP2 MED23 ATL2 MSANTD4 TMCC3 RRM1 HOXC4 IFT81 CWF19L2 NUP98 BTG1 AKT2 CCDC171 ECPAS CDCP2 ODAD2 ST3GAL6 TOMM40L KMT5B DNAJB9 CHMP2A FAM76B NAA25 UNC5A ACOT12 CAMLG LRRFIP2 YTHDF1 MRPL20 EIF2D PIK3R6 TIAM2 RAI2 CRABP2 RNF111 LZTS2 SLC5A6 FERMT2 KCTD6 RPS8 FARP1 PIH1D2 RPUSD4 BLK ANKRD13B NEK8 SWAP70 ANGPT1 DCUN1D5 HMBOX1 AUP1 HSCB CTSZ WNT7A TIMM22 ZZEF1 SORCS2 MTMR6 CDH4 B4GALT2 IGF2R PAQR8 ADAMTS19 AJAP1 LOXL3 MYCBP2 ANKS1A PUS7L PPP2R5D KARS1 BATF3 AIP VPS26C XPO4 WIPI2 TRA2B TRIM29 GRHL1 FABP7 ANAPC4 MCAM NIBAN2 IWS1 INTS6 LIAS GALE MTF1 CBX2 FAABTP SUV39H2 DOK5 ARHGAP10 FERD3L MRAS TTC21B ZMIZ1 DNASE1L3 QNG1 ILKAP OLFM2 MAU2 ITIH2 CNOT10 PBXIP1 CUBN MYF6 TNNI2 PARK7 AP3M2 NFXL1 PRDM2 BRCA1 RASGRF2 EIF3L ZNF609 SMG7 ADORA2B DBR1 ATP6V1G3 NFKBIZ SHROOM4 GNS MED6 MCM3 GRIA2 ATP8B1 NPVF NADK2 HMOX1 SCARB1 FLNB EIF3B CRB2 DOCK5 DPT PAN3 POGLUT2 NOX3 CHKA RAB29 SLCO2B1 ETV5 MYT1L GLG1 AMOTL2 DPF3 FOXF1 PTH1R TTC7B FAXC SERBP1 SBDS TENT5D ACO1 DECR2 KLHDC8B PHTF1 BLNK NECAP1 OXR1 C18orf21 KCNMA1 KLHDC1 HCN2 CFAP69 SSX2IP CCDC102A FAM161B MICU2 COL5A1 GPC4 SLC16A3 GCNT7 KBTBD2 BBOF1 AZIN1 FLVCR1 BORCS5 LITAF DOK1 SLC17A5 PEX1 BTBD19 CLCA2 ERC1 CCNL2 BRI3 FRRS1 SCN10A LRRC4C FLOT2 REPS1 MDH1 CNTLN IQGAP1 LZTS3 CSMD3 IFT57 PIAS2 SLC38A9 DTNA GLDN SAP130 NUDT19 UNK TRAIP ODF2L A4GALT CFAP20 PLXND1 MYBPC1 TYK2 HCFC2 SLC31A1 NKX2-2 B3GNT4 HNRNPH3 NDUFS1 GTF2H3 CCDC18 CUL3 RUNX2 SLC4A9 SORL1 ACBD6 NID1 CLDN14 NRF1 HELQ APOH EME2 CLPX COL9A1 PLXNB1 MXD1 NANS PSME4 MYO7A ENPP2 SSTR5 GORASP2 FCRLA RBM48 CEP95 KIFAP3 CBLN2 ANKFY1 SPAG6 CNOT7 GABRA5 RAB31 ANKRD40 SLC43A3 TCFL5 NMBR KDM5A MYCBPAP UBXN2A ACTR8 NTNG1 PLEK GAPVD1 HDAC7 THOC3 ANGPTL7 SNRNP35 GABRA3 IFNG AHCYL1 NOL10 ATP2A2 TNFRSF9 TBPL1 HNRNPLL FES FGF6 SEPTIN9 RND1 NFU1 PUS10 BAG3 XXYLT1 YTHDC1 RTTN MFSD2B SLC9A2 CTDSPL2 ERCC6L LLGL1 ZNF830 SCUBE3 GSS NUDT1 HAO2 USP47 FBLN1 STX11 EPCIP KCNA10 CREBL2 C1QB ZIC1 HARS2 UNC93B1 ZNF654 MARF1 SPDEF SPEF2 CCDC59 RRBP1 CFAP126 KCNE5 MARK2 RARRES2 SPC25 PACC1 VPS36 FBXO38 EPHA2 TRIM67 NMRAL1 ANKRD52 CHCHD5 RSPO1 PDZD8 DIS3L2 ITGA8 MAFF IL6R SLC7A5 CPEB1 DDHD2 HSPBAP1 COA4 ATP6V1A SH2D1A GLA HDAC3 TAGLN UBXN10 DAZAP1 LRFN5 LMTK1 PMVK RBKS ARHGEF16 NAA10 PRSS35 TRIM25 NCOA2 CMTR1 SLC22A23 NUMB SLC5A8 EPHA3 TGFBRAP1 RARG BHLHE40 IGF2BP3 UBA3 IFT56 CNOT11 KAT14 CD34 NEK2 LRRC42 HSF4 ACOT8 ING1 HIPK3 RAB7B ENOX1 OTUD6B VIL1 PPM1H CAT RIOK1 FHL5 ME1 CYLD SCPEP1 C12orf43 PPP2R5A PLK3 CHRD MDH2 DPYSL2 EPAS1 PAFAH2 METAP2 METTL13 OTULINL FOXP1 EIF3G DTHD1 SLC16A7 SLC44A5 GNAO1 GSK3B MON1A PAK1IP1 SNX20 RNF34 CD86 A1CF MYOG ZNF652 PSPC1 DYNC1I1 YAP1 RNF145 MRPS23 SLC41A1 KIF1A RECQL CYBA LPAR2 SLC16A14 ELP3 AGK LRPAP1 PURG SDAD1 TLE5 CSDE1 BTBD10 GPR171 DOCK10 ASB3 KANK4 GHRH ZCCHC4 CAPRIN2 KCNG2 EXOC6B KCNAB2 PUM1 LURAP1L LRRC52 ALG8 PDLIM3 ARHGEF28 MRE11 TRAPPC13 RPS6KA1 FAM219A GUK1 CCN1 GABARAPL2 TMEM209 BBS9 C19orf25 FOXP4 G2E3 HES5 TASL ATP6V0D2 NMNAT2 SPDL1 NABP2 RPP30 PLCB1 CP MMUT LRFN2 MBOAT1 LEO1 RASGEF1B RNF214 PEX7 CSF1 AHSA1 NIT2 BARHL1 NRAS BAZ2B HTR3A KHDRBS1 JADE2 MAP4K3 SCLT1 TRMT1L NOL4 UGGT2 TCF21 EIF4E TBC1D5 DENND2B GRAMD4 KANSL1L SRSF4 GRAP2 GNA11 PDPR C2orf42 TRAF4 ITGB2 U2AF2 EIF4B SEC31A ERG MANEAL AATF ACE2 ATRIP ATP6V0A4 OLFML3 CYP11A1 SETD6 PDE6D CHURC1 AMOT RBM26 RIN2 CCT6B SEC11A PDP1 JAKMIP2 GEMIN5 PRDM11 ANKRD6 SPARC ID3 BNC1 TNS2 IRF5 EP300 IFT122 TMEM171 RASSF8 RRP7A OLFML2A ROR1 LHPP TPH2 KCNH5 CERCAM HOXB13 PAQR7 SFPQ NEK4 SCN8A MFSD12 VSNL1 SUPT3H NRBP1 FBXO3 SEMA4B BMP2 SNX22 KCNIP1 TRAPPC12 P3H4 MICU1 RALY CTHRC1 TSKU WWOX CDADC1 YBX1 PYGB DAB2IP PPP1R9A NUB1 UBE2K ALDH1A3 DNAJC5B SLC9D1 YIPF3 NPHP1 IFT80 SRBD1 IL1R2 TOPBP1 SRRM1 ZMYND12 CHST12 MSANTD2 KCNB1 CLSPN CLN6 ATP5PF PSMD6 BMP15 RASL10B TTI1 NARS2 TRAF3IP3 MAP3K6 DRC11 KIAA0513 UBTF PTCD2 PAXBP1 STX3 GDF9 NEIL3 PEX6 IQCB1 FHL3 ANTXR1 HIVEP2 TGFBI SLC25A12 PKD2L2 DNAJC7 NKX1-2 AQP4 ENDOV USP40 RBFOX2 CD2AP SMARCA5 KLHL3 GGA1 SRFBP1 F2RL2 BBOX1 REXO5 NRIP3 DEUP1 MRPS27 METAP1D STOML2 ILF3 HEYL ANGPT2 AURKAIP1 CDHR2 ZCCHC8 ADAMTS17 MCU PTGR1 CRYL1 ARMC8 DNAI7 MFAP3L ARHGAP17 POLR3H PIWIL1 GINS2 MYF5 POR RAP1GAP2 OGFOD1 IP6K2 WDR53 DAGLA IVNS1ABP ALB RNF139 MC2R FAM135A EXOC8 LSM10

Column: mmc8.xlsx-Cattle-Unnamed_10
Genes (996): TCF7 SLC2A6 CALCR FTMT IREB2 ENG ST8SIA5 DTNBP1 SLC5A5 RAD52 C8A DLST POMT2 REPS1 DAB1 ADGRL4 PTER UBR1 IPO9 NUP62 CREBRF MOB3A TGFBRAP1 GPCPD1 FGF8 GSX2 NKX1-2 GPM6B DMXL1 SLC22A15 FBXL5 TMEM129 BCKDHB TLX3 POMT1 DLGAP4 LDB3 PHF6 DOK4 FOXN2 HHLA1 POC1B COL13A1 ITFG2 MATN4 LRRC52 SMNDC1 SKIL MLLT6 ALKBH5 VWA3A MAB21L1 FMNL1 GABRA6 DDX54 ARF6 SLC4A2 SLC5A9 PKDCC SMTN CDK1 KIAA2013 EVL SLCO2B1 KCNG1 TALDO1 GFPT2 IER5L NR4A3 ANKRD17 MARCKSL1 NT5DC1 LHFPL2 CNTLN PURG NR0B2 ASAH1 BTAF1 ACADS NR2F1 RDX ABCF3 DDOST GARRE1 BCL7B C2orf42 ODF1 TAB1 PHAF1 SLC22A7 FLI1 DYNC1H1 MALT1 DPP10 ODF2L SLC38A9 YY1 INHA QARS1 TBPL2 CRYBA2 SGF29 PABIR2 CRTAC1 CHD7 LRRFIP1 GRK6 PCSK4 HACE1 EFEMP1 HJV STAC3 RPP40 PRDM1 GSAP PACSIN1 HS3ST1 DNAAF11 TCP1 GPR139 PTGFR NCOA7 HAND1 TMEM248 TICRR SLC30A3 SLC30A4 GPR183 WNT9B APMAP RPRD2 BTBD10 KCNJ8 QTRT2 TMEM131L TTLL9 PRKCB UNK TMEM168 CISH TMEM38B SP3 NDEL1 NT5DC2 MAPK14 SOCS4 PIGH MOB3C CASKIN2 ICE2 EXOSC1 AHSG RASL10B METTL23 XPNPEP1 AP1G1 ZNF207 CNTN1 THPO HDHD5 PRPF19 STRADB FBXO3 SPC25 NCOR2 CXCL12 PSME4 ZNF148 EGR2 UROS PPP1R37 ZBTB43 PRDM13 PARK7 NPVF MYBPH WDR26 PTPN21 SIN3B KAT2A ING1 ZBTB26 ADPRM TMEM259 CPSF2 DENND4C YPEL1 ZIC1 RSRP1 SLC6A2 ARL1 BANP XXYLT1 NOC4L TUBGCP2 PDLIM3 DAGLA LPAR3 PIAS1 MORC3 LMOD2 BSX POLR3A ERGIC3 NMUR1 PPRC1 CIB1 FDXACB1 RXRA NUDT16L1 AKR1A1 A4GNT PLS3 MDH2 PPCDC GPD1 MPV17L2 CLDN14 CAVIN1 HELT B4GALT7 SVOP STING1 IL7 HJURP NFYA NBEAL1 FAM110D GRN LCP2 TFEC NDUFB3 KCNJ15 HTT GPR20 SLC4A5 XPO7 TELO2 TCF12 BMP2 PANK2 PCM1 MECP2 P3H1 INPP5D FBXO5 PRCC FRMD4B BAG4 NRG4 ADD3 RS1 VPS13C BIRC6 CFAP58 CANX TUT4 PSMB4 IGFBP1 SACK1B NSUN2 SOS2 NSUN3 FCHO1 USP13 MED18 ERCC3 ALG11 PPP2R5D HEPH RER1 CDK19 PSMD3 ONECUT1 PMPCB SYCN INTS10 ATP13A1 HVCN1 PINX1 PEX2 SPTBN1 MCRS1 HTR1F GPR50 NMI C1QTNF12 GPX3 HNMT RHOBTB1 SPG11 KIF2A LYPLAL1 ISL1 LRIT1 GMPPA KHDRBS1 IDUA HAUS1 EVX1 PHYHIPL FGF5 TRMT11 TPP2 DPH7 UBE3C MATN2 MYCBPAP HM13 EIF3L PDS5A ADRB2 FAM120B CPNE8 PNPLA6 EPB41L4A NCOA2 CCDC137 CNOT11 METTL21C OLR1 TRAPPC3 TMA16 FBXO22 MAP1S PDS5B DHRS7B RRAD MED23 ADGRG5 MYL4 BMP15 FKBP9 HADHA PLCB4 RABGAP1 YIPF1 ZC3H12C STX12 NDUFS1 EFL1 HERPUD1 RC3H2 SGTA COG4 ARPP21 KLF15 GSTCD DRAM2 ST8SIA4 DNASE2B MB21D2 CDH5 LMAN2 FAM53B SPATA16 UGCG OMG ZNF777 PPP1R12A SPG21 CRISPLD2 RGS16 JDP2 SPINK6 CER1 RIOK1 TENT4A GATAD2B FLOT2 PLTP LSG1 KCNA10 CLCN7 SORBS1 FKBP5 DNMT1 VPS39 URB2 COLEC12 PEX14 MAP3K4 PHB1 SUPV3L1 ZCCHC7 INTS6 MCRIP1 PSMD11 LRFN2 SLC5A1 ABCC8 GABRA4 CHRNA9 SNAPIN CDS2 CSRP3 NEK9 TRA2B RFTN2 UBTF CERT1 GNB4 SP4 CIMIP1 FASTKD3 IRX3 RARG DISP1 ETV6 TOR1A WIF1 AK1 TGFB1 NDST1 GALK2 MYBL2 CHMP1A SIAH2 RASGRP3 CCNI LLGL2 LONP1 EIF2AK1 EIF3G PRELP ABCA1 MC2R PSMA4 GABRG2 LBX2 MTHFR FGFR2 HGS KRT80 THBS1 NSUN6 HAPLN4 HSDL2 CABLES2 TSR3 RMND1 LRRC8B CDCP1 PRICKLE2 TPX2 OPA1 VEGFA NAA25 MPP1 WDFY3 NCOA3 DICER1 RMC1 RWDD3 FCHSD2 ANO8 LRRC43 NRIP3 NT5C1A IGFBP7 SSRP1 GALNT13 GPR149 TFAM MLH1 SNRNP25 FEZF2 CDH10 OVOL1 BHLHE40 CNOT4 KAT6B OSBPL8 METTL8 MSL1 LBR PIGQ TCOF1 PHF2 SCAF8 MRPL27 JMJD6 TAAR2 CLRN1 DRD2 OPCML UPF1 EFR3B KMT2C RBM14 GFM1 KLHL10 DPAGT1 LRRTM4 P2RY14 ADAM11 EPB41 PYGB NHEJ1 SLC37A2 RUVBL1 CYP11A1 CDC50A DNAJC5 LIAS CHFR APRT TNN AHSA1 ELP2 NUP85 KPNA1 ELOF1 DOCK3 LPCAT1 LAMP1 F13B IL16 DDX51 NUP35 CCR4 U2AF2 WAS SATB1 LIMD2 COPS7B RGMB TTC3 PSMD4 UNC79 DDRGK1 CRH PTPRU AP4S1 VPS13D PRCP SMYD5 TSKU NDUFS3 TMC2 SACK1H CDCA3 SOCS5 ITM2B SLC5A8 LDAH SMARCAD1 CACNA1D SPDL1 HPS1 SLC16A4 CIAPIN1 TYK2 MAPKAPK2 NGLY1 PIAS2 NOP53 LENG8 PAF1 BABAM2 FERD3L PDAP1 HOXC10 KMO CSDE1 FANCD2 TIE1 MLLT1 CRKL ZBTB17 PPARD COX15 PGPEP1 EHF RPP30 FNBP1 EVX2 N4BP3 SGK1 LACTBL1 MRPL28 TCF25 TBC1D31 DNAI3 ATP8B1 PLOD1 WWC2 MECOM CLCA1 CAV1 GKN2 TMEM132E SKIC3 SNX13 FEN1 DLC1 MYCBP2 ACOT8 SLC4A9 NPY1R CZIB MTMR12 DNAJC22 STRIP2 HSPB3 CUTC PROSER1 NKIRAS2 SAMD7 F3 F9 BCAR1 TNIP1 CENPT RNF214 SLC16A13 MYBPC1 CDK12 FOXI1 DNAH5 LIX1 XYLT2 TRABD NCOA5 SUGCT MBNL1 KDM4B EXT2 IL10 CFAP97 NUP155 STRN NCKAP1L NOX3 ERRFI1 FAM81A MTMR14 STK31 CPLX4 TRIM13 THEMIS SNX11 ICA1 IPO11 UNC13D GHR SLC25A38 SRPRA ENTPD7 SGPP1 PCDH7 WRAP73 TMEM138 CKAP4 SPARC OXTR FIRRM DOHH IP6K2 CIAO1 VGLL2 PPFIA1 C12orf43 RAPGEF3 TRPC7 COMMD4 TPP1 BMP10 STAT3 UQCRC1 TMEM47 WDR70 FNBP1L NRGN RAD23A CEP55 FGG HYCC1 TMEM135 ZFP36L1 CDC20 POLH UPRT FHOD3 GGH SPRED1 FILIP1 XPNPEP3 CTDSP1 UBE2J2 CALHM5 AXIN1 LOXL3 TMEM207 ILDR1 PDC CDK2AP2 TENT5D DTX2 RELCH IQGAP1 TRAF5 KMT5C MT-ND4 MT-CO2 ACSL4 SEPSECS DOCK4 LIN28B IHH EPDR1 RSL1D1 GNB3 N4BP1 KDF1 CTTNBP2NL MALSU1 PRKAG3 TTK GABPA DIPK2A PIK3AP1 CBX8 CCN2 ZDHHC15 ULK1 C2CD4C TSHZ1 MFSD8 ATAD3A POLR2F ELAVL2 SYT10 BTBD2 THNSL1 SEC11A ATP5MC3 FUCA1 A4GALT LRR1 IYD C2CD2L NAMPT NIPSNAP1 FAM193B DOLK TBC1D1 OTULIN UBE3B EMC1 FGD3 C9orf78 RAB26 PAK3 VCL NPS POMGNT1 PGP GRK2 TSC22D2 PSMC3 FAM13B GTF3C1 TRMT61A CCNL1 CROT CBX4 SIN3A OSBPL2 GFRAL CD79B SUGT1 TMOD4 GCM1 GPATCH11 SUPT6H AQR ERO1A CALR RAB7A HSD17B10 LOXL1 LNPK SPAG9 VAV3 COPS5 USP21 CNGA1 LCLAT1 ZIC3 TRIM28 MAPRE3 RPGRIP1L DAB2 SYDE2 AKR1D1 GNAI2 DNAJC7 ADCY6 SYPL2 LPXN SLC29A4 DIAPH3 WBP2 POGZ TTC13 RPE65 CTDP1 DACT1 CEP78 NAPG OTOS DCAF15 ARMH3 NIT1 URM1 HOXD10 IRF1 CCDC172 IPO13 IL9 WASHC4 PIM1 NUCKS1 RGR C3orf38 CIAO2B MARK3 TRAPPC9 CEPT1 ANXA11 C18orf63 ATXN7L3 GPATCH8 PCDH17 HOXD13 ASPN AHI1 IL6ST HOXD12 PIN4 PIK3C2A TMTC3 EIF4EBP2 NECAB3 GRIA4 SEC24B MRPL19 PHC1 ASB18 FADS3 MAP2 CLIP1 PSMB7 ATP2A3 TMEM39B NFE2L1 KBTBD13 ARSK CBLN4 MYC MRPL20 HRH3 LIPT2 HTR1B AUP1 NELFE NUP43 TESK1 MTIF3 SECISBP2L PIGU HOXB4 CDC16 LLGL1 AGXT2 MLF2 RPA1 MBTPS1 CFAP97D1 USH1C KCNH4 CDK17 ESS2 SRMS RSPH9 CPSF4 PGLS ATP12A PRPF6 MFN2 SNX9 PPP1CA ZNF687 ALCAM CPNE3 TTC17 GBA2 CCNF SNRPC FOXRED1 TLE5 GJD2 ZNF236 ECM2 NSD3 ICOS HOOK3 ERO1B FAM43A MTMR4 SAP30BP DOP1A PSMB3 BCL9L STT3B SLC25A25 SP1 ACO1 ROS1 ATG10 GALNT11 EN2 EPHA5 CTDSPL2 CDC23 VMO1 CYLD NLN TAF6 NEDD9 TTC8 GPSM1 VPS18 RSPO1 STAM2 THOC7 MNAT1 PLIN2 ST7L SLC12A2 CCNE1 COX4I1 UBR5 ACSS1 SLC18B1 CLASP1 TRRAP EIF4G1 TBL3 APOD LHX6 MFSD1 VWF SOX14 RALA AKAP8L KLHL35 PTPRQ CCT7 STX5 UGGT1 CDC25A FGB UBAP1 IL1RAPL2 PARP9 UBE2K FNDC4 CHST12 NFKBIB VCPIP1 BTBD19 GEMIN2 MTNR1A ENGASE LDB1 NCBP3 CLK2 CCDC167 MAP2K5 CLDN10 STXBP5 ATP1B1 HMGCL EPC1 RGS19 HIP1R LRRC3B FAM20B EML1 LRP2BP DRD5 UBQLN4 STARD3 C21orf91

Column: mmc8.xlsx-Chicken-Human-Chicken_transcriptionally_conserved_gene_set_in_each_tissue
Genes (998): EYA4 SLC35D3 CHRND BPIFC CLDN14 SPG11 GOT2 GRIK2 LNX1 LRATD1 GDF2 SEMA4G FUCA1 DMC1 AIFM1 FGGY SMYD1 METTL13 MARK2 GABRA2 PTN IDNK FAM3C KLHL31 ABCA5 DKC1 TMEM26 ALDH1A3 LARGE2 TMEFF2 RPIA CYP7A1 CASTOR1 CLPS ZZEF1 CRYBA2 CDH8 MOSMO DNAJC27 CADPS2 ZFAND3 CHRNA9 FOXN1 PSMG2 RD3L VWA2 ZDHHC13 TRAPPC4 ABCC9 COLEC12 PLPP5 PHF12 LIN28B TK1 ENTPD3 GNAI3 NT5DC1 TMEM51 FAM199X SLC5A8 SLC16A4 DEPDC1 ARFRP1 CARTPT OSTN TRPC7 DCBLD2 KLHDC8A RCBTB1 HABP2 SQLE IQCH TAC1 AREL1 EDNRB DRGX TSR3 SERPINB8 PIP5K1A TATDN3 SIX2 RBM22 ASB3 DUSP26 NFKBIB SYTL5 PTCH1 SYNPR HNF1B ENTPD2 SNX13 ALX1 RAB17 NOS1AP ADGRL4 ST3GAL3 GRIA3 GALNT16 AEBP2 HHIP ZDHHC14 SERPIND1 SNAI1 ELP3 DNPEP TPH2 RER1 ITGB5 EXOSC10 MDFIC2 TBXAS1 CCBE1 TTC7B ACO2 MARCHF4 CLSPN TMEM192 BANP WIF1 BOC DIS3 GJC2 MRPS10 GABBR2 NFRKB GFRAL GJA8 TMEM52B PSMD4 CNGA1 POPDC1 CDH5 THOC1 WT1 TWF2 C11orf52 MYBPC1 USP40 PPP1R3D GRIN3B HOXC13 MDFI CREBBP PRKAR1A SYT10 RGS5 ULK1 DMRT3 MANEAL LAS1L PDCD4 PPA1 BARX1 CENPW GRID2 FSHR SMARCC2 SDSL HCCS PDZRN4 RANBP9 TMEM61 ADRA2A LRP2 CHRM2 LHX3 MTRES1 MICALL1 TFB1M FERD3L IRX6 ACER2 SLC17A8 ARHGAP24 BMPR2 PKD2L2 TMEM114 CYP1A2 CASR DMRT1 SMIM5 PI4KA TRANK1 CRABP2 OTC KIAA2013 KDM5A MRPS25 CD247 OSTF1 NDUFB7 SIM2 GTPBP2 CYP26B1 LGALS8 KCNK2 GULP1 ZIC3 NOA1 SSTR5 FECH GPS1 RGR GLRA2 GJB5 ZC3H7B SACM1L CHPF2 SPNS3 SRD5A2 MST1 TOM1 SIX6 RECK NMBR OR51E2 TEX12 EPHA7 MYBL2 TBPL1 DNAJC28 CSMD3 INIP PFN4 ARSI DTWD2 CPXM1 ACP6 MOK POGLUT1 HERPUD1 WNT7B HOXC6 GIT2 SLC39A12 CLEC3A KCNJ6 C8orf34 TKFC MSX2 RAB33A SACK1H PRELP BARHL1 ARX DUS1L BSN CDCP1 CA7 HNRNPU SIRT4 CPLX2 EFR3B EMP2 BARX2 SMARCA2 HAPLN1 SOD3 CLCA2 SREBF2 DCP2 TIPRL UBASH3B LSMEM1 GATA3 ETV6 FAIM2 HDAC2 FLOT1 RHO ST3GAL4 YRDC PALD1 LNPEP CRTC1 WBP1 RAB23 SMG7 STT3A AGR2 NSL1 CC2D1B IRX4 SMCHD1 HEPACAM2 GSX2 ALKBH4 CGA BLM BARHL2 ADGRA1 GREB1 MIF4GD MXD1 IKBIP PPP1R12A PREX2 ASIC5 SLCO1C1 DCUN1D4 PDGFRL ZNF385C TMEM171 CCK ZC3H18 SORCS1 EBF3 TTC29 IMMT CDC37 STK38L HECW1 FBXO5 POU2F1 MRPL40 HAX1 NRBP1 LIX1 CLDN10 TMEM220 SURF2 DCX TCEA2 CRY1 HOXB5 RNASE10 PLD1 PDCL3 C1QB SLC6A17 DNAH5 TINAGL1 KRR1 CCR5 EPCAM TCF21 LIPH AIP GFOD2 NXPH1 TRIM29 KLHL21 MARVELD2 SPAG6 ARHGEF39 FANCG IMPG1 KIF1A SRC RNF150 C8A KANSL3 IQCB1 HERPUD2 ATRIP SCFD1 LRP4 CNDP2 FBF1 ELMOD1 DSCC1 PLCB1 SLIT3 GRXCR2 PAX7 HJURP SNCG PCK2 PLSCR5 LZTS1 HSD17B4 TTC28 SNX8 ATP6V1G3 CPZ OPTC SIRT7 EED MFN2 ASB15 PPM1G PLTP DMRTA2 NDUFA10 ADGRB2 EXOSC2 TCEANC2 STC2 MMP2 DNAI7 GABRA1 NDST3 NTF3 FABP6 NPY SCN8A PDIA4 ATP12A OTULINL PPFIA2 BSPRY NCLN IFITM5 ATXN7 SDF4 EEIG2 GRXCR1 GRIK3 PTPRF DIS3L2 MKRN2 PPIL2 YWHAH ENTREP2 CLCA1 NMUR2 NDUFB5 ARHGAP18 AP1M1 MRAS GCC1 NTS HYAL3 LSG1 TRPV2 TELO2 SEC22B AP3B1 CNOT8 CER1 CAPN13 GTPBP8 RFX6 CLDN19 UTP23 PNISR TDRD5 AICDA TRAF7 COMMD9 CEP41 GATM SLC45A3 TUFT1 LHFPL2 KDM2A DBX2 PLK2 TULP1 LTBP2 QDPR EGFLAM NR5A2 FBXO40 ANKRD22 UBAC1 SHISAL1 HOXD12 CYP11A1 DUS4L GRIN2B WDR81 PTGES LONRF3 KCNQ2 MGLL LAMC1 SCAP MYDGF EFNA2 LAMTOR2 GRAMD2B SNRNP25 TAF4B EFTUD2 BCL7B ARSG OSR1 CXCL12 XPR1 IFNGR1 BMPR1B GNB1 ZDHHC17 ENTPD7 TRAP1 KIRREL3 OGN MINAR2 RSF1 ZDHHC20 CFAP221 EIF2AK3 PRDM16 RSL24D1 DICER1 JARID2 GABRD ROGDI P3H1 CLDN3 RBBP8NL IL17RD SLC16A2 NPFFR1 TNS3 GSN NELFE SRSF4 KERA HSPB3 MECOM CCDC90B FBXO47 MARVELD3 CCDC61 MAPK13 ADAMTSL1 SCAF11 FHL3 CNTN6 DLX1 ACVRL1 GHRHR TXLNB HNF4G PCYT1B TGFBR1 HNRNPLL LRCH3 PLXNA1 GPLD1 FAM13C SLC38A6 AFMID ARHGAP17 HELT SLC7A2 SLC15A5 CXCR5 L2HGDH GIPC1 GABRA3 ARHGAP28 ANO4 SLC30A6 GADD45G NALCN KIAA1143 NKX1-2 PEX14 GRM4 PLP1 ZMYND12 DHRS7C ADRA1D SHMT1 LHX9 APCDD1 CDH10 HHLA1 USP14 SPINK6 SNAPC5 RAP1GAP2 PTCHD1 BTBD2 NTSR1 CFAP144 EVX2 GABRA4 SYT13 LYAR ALAS1 DNTT WEE1 CLCN1 METTL24 ARHGAP22 SPATA16 TECTB CENPM PLPBP FAM13B USP22 GABRG1 ZNF207 MANEA ITSN1 CNOT2 XPO4 RICTOR TLX3 SLC16A12 ALB PTPN11 NAPA RNF121 CFAP77 EIF3L N4BP3 ZFYVE27 NEK1 SPART CDK12 GRM7 CSRP3 FZD7 CTDP1 AFF2 PLCZ1 KLHL1 PRKAG3 MC4R EPYC WDR70 MT4 EGR4 DCTN2 PRPF38A PPIC CALCR KDELR2 ACTN2 MBNL3 WNT2 SVIL NDUFAB1 CIB2 C2CD4C TBR1 EXOC1L RHOJ EYA1 FNBP1L POSTN MANBA GXYLT1 AURKAIP1 SLC23A2 ANKRD49 CHRNG HSF2 LRRC3B STIM2 CRLF1 SLC36A1 ZNF513 TMEM209 CIPC STK25 HELQ LGI3 MYOG LMCD1 ATF2 SIM1 GJD2 ISL1 IRF8 PGM3 MIP BMS1 RASSF10 CIB1 SLC32A1 HDAC1 PCNX1 ADAMTS18 TMEM168 RALB EZH1 MYF6 ZIC1 ZFAT NCAPG PLPP4 TYRP1 ZDHHC16 KCNIP1 GSTM3 MTMR7 METTL14 APBA3 HMGCLL1 SLC7A14 KCTD4 ATG13 ZNF385B GABRA5 OAZ1 CHKA MGME1 SRP9 SLC35F4 ITGB1 GJA5 EME1 LMAN2 ME1 TLL1 FBXL7 SSTR1 LXN SUPT7L ACHE HECTD2 VCL SRMS MATCAP2 CCDC85A TRPT1 HOXD3 TMEM72 TIA1 GABRR2 APBB1IP TCF25 RGP1 NPY2R ARR3 APBA1 SLC10A2 DPCD EPHA5 MRPL47 SLC18A3 GC IGFALS GPC5 CNTN3 UBLCP1 TMPRSS7 GRIK4 SAE1 PPP1R3A SIX1 TRIM55 OPN5 ITGA8 SIN3A KIF13A DNAJB5 STOX2 SOSTDC1 ASZ1 NUP43 NFIC WDR75 MAPK9 OTX2 MYL2 CIP2A KCNG3 YEATS2 SOBP NDUFS5 TBX18 C1QA TNNI1 ADAMTS20 HAND1 FAM91A1 RYK CHMP6 KCNH5 MYMK CDH2 MYPN ADCY2 LRRTM3 SLITRK1 PTPN14 CTPS1 ACTC1 BEND6 TMEM207 GDNF PARD3B MFAP2 SLITRK3 ATG4B DDOST VSTM2A SIK3 NUS1 GNPTAB DDX55 HTR2B HOXD8 CLSTN2 GPR139 KIF27 SEC31B SCN2B CSNK1G1 MTMR1 GLOD5 SLC35E3 TLX1 L3MBTL2 SMARCAD1 ATP5PF LRSAM1 QARS1 ERP44 CRYL1 CPEB4 UTP20 SREK1IP1 FBXO28 HOXC9 MTPN ETV1 MLXIP RSPO2 IL9 ADAMTS19 SLC25A26 MTNR1A NPSR1 SHOC2 CEP131 VGLL2 PCSK1 ANO1 SAXO1 ISLR ALDOB TRAPPC2L LACTBL1 B4GALT5 HIF3A SBNO2 PNO1 SLC39A9 GPRC5B DCPH1 PPIB VPS26B OSBPL11 TRIM50 ADAR STK32A PRRX1 PARD6G ZDHHC21 KANSL1 CTPS2 DLX5 CCDC172 MARK3 BTBD10 PRKAB1 GPR26 PDE4D R3HDM4 SPP2 CYP1A1 HOXC11 PPP3CB SP5 VPS53 STOML1 FHL2 TMEM59L THY1 PRDM2 SYTL4 FBXO7 ADCY8 PAF1 TAB1 ELF5 ELP1 SNCB DPH5 SYNE3 KCNF1 LEAP2 CRH NEUROD4 CALR CAV3 FLI1 RAPGEF2 GPR161 C1QL4 PRPH2 NOX4 PUS10 UBTD1 SSB YBEY ARHGAP39 CNTN5 SPOPL RAB7A SPATA18 FEZF1 SLC66A1 FREM2 LRP1B SMARCD2 GATA5 IYD FBXL2 RBP4 CD34 ARNT2 LMX1B CD81 KCNH6 KRT12 PRDM13 PROX1 ATG4C SUMF1 SPPL3 SAMD4B FRZB HAPLN2 HOXD13 USH1G POLR3K MBD4 PPARGC1A THBS2 UAP1 NOVA1 CYP26A1 MMP9 MARCHF8 PAN2 RAP1GAP GRHL1 BDH2 DENND5B NPVF GATAD2A TSC2 TINAG FDXACB1 NPY1R SLC4A9 PFKFB3 KBTBD3 FAM219B MELTF THSD4 RAVER2 FCHO1 B9D1 ROMO1 GPR82 TMEM223 THNSL1 TULP3 PCDH19 BRINP3 EXOC6 CMTR2 COQ5 JMJD1C FAM163B GPC3 SCN10A COMP MAFF CYLD DUSP12 GRIA2 ARFGEF1 CACNA1D ST14 MC2R CHRNB2 DPT NKX2-1 CHFR KLB SFRP1 KRT20 SERTAD4 EEA1 MED6 NEURL1 HOXB6 SEC14L1 NR1H4 DRD5 CIMIP2A POLG2 SAT1 SRP68 CHRNA1 SFSWAP BIRC6
